Paper: PMC6030967
Gene lists read by software from the paper's tables and supplementary files (Rummagene). Names were converted to human gene symbols, whatever the organism studied; row order is not kept.

Column: ofy138_suppl_supplemental_table.docx-2-Model
Caption: diseased liver tissue, CD56 may also be expressed by reactive bile ducts. Please see **Supplementary Table 1**  Click here for additional data file
Genes (9): SHH CXCL16 SMN1 PTCH1 NCAM1 CD8A B3GAT1 CD28 GLI2
